Paper: PMC11004882
Source: Rummagene, which extracts columns of genes from supplementary tables. Genes are given as human symbols even where the study used another organism, and not in the table's order.

Column: main.nxml-Table_1-Gene
Genes (10): CD44, CDKN1A, HMOX1, KRAS, MDM2, MTOR, PTEN, STK11, TP53, TP63

Column: main.nxml-Table_2-Symbol
Genes (61): ACSL4, AGPS, AIFM2, AKR1C1, AKR1C3, ALDH3A2, ATG16L1, BMAL1, BRD4, CAPG, CD44, CD82, CDKN1A, CHAC1, CP, CYBB, DAZAP1, EIF2AK4, EIF2S1, FNDC5, FTH1, FZD7, GPT2, HMOX1, KRAS, LIG3, MAFG, MDM2, MT1G, MTOR, NNMT, NQO1, NR4A1, PANX1, PHF21A, PHKG2, PIR, PLIN2, POR, PPARA, PTEN, RIPK1, SAT1, SCD, SELENOI, SLC16A1, SLC25A28, SLC38A1, SLC39A14, SLC3A2, SQSTM1, SREBF1, SRXN1, STK11, TFRC, TP53, TP63, TSC22D3, TXNRD1, VDR, XBP1
